Paper: PMC6884539
Gene lists read by software from the paper's tables and supplementary files (Rummagene). Names were converted to human gene symbols, whatever the organism studied; row order is not kept.

Column: 41598_2019_Article_52924.nxml--Gene
Caption: generalizable to other ethnicities, we conducted replications in four different cohorts: Europeans (publicly available data)1**5**  Replication of the associations observed in SHFSMinor allele (frequency)PLPP3SLC2A9-KCNQ1NPAS4NUCB1
Genes (5): KCNQ1 NPAS4 NUCB1 PLPP3 SLC2A9
